Paper: PMC6708461
Gene lists read by software from the paper's tables and supplementary files (Rummagene). Names were converted to human gene symbols, whatever the organism studied; row order is not kept.

Column: v1.xml-Table_2-Symbol
Genes (15): MRPL21, TMEM164, ZNF689, ALLC, CDCA7, PIWIL2, PNMT, TEKT4, PCDHB5, CDH15, ACAP1, MYEOV, TPCN2, OLFML3, AKAP14
